Gene lists read by software from the paper's tables and supplementary files (Rummagene). Names were converted to human gene symbols, whatever the organism studied; row order is not kept.

Genes (5): ATXN7 AR ATXN3 ATXN1 HTT
Column: CPD-18-1108.nxml--Model
Caption: **4**  Polyglutamine Disease Models in FliesHDSCA1SCA2SCA3SCA7DRPLSBMAPolyQ

Paper: PMC3290773
